Paper: PMC6667392
Source: Rummagene, which extracts columns of genes from supplementary tables. Genes are given as human symbols even where the study used another organism, and not in the table's order.

Column: mmc1.xlsx-Table_7-Upstream_Regulator
Caption: Multimedia component 1
Genes (183): POSTN, MELK, VEGFC, RNF31, RB1, TGFB2, CNTF, REL, RTN4, TENM1, DMD, ASH2L, E2F1, BFAR, SLC17A7, AGTR1, CDK4, AKT1, MAFG, RNF138, EIF4E, ITGA2, CYTL1, HSP90AA1, STAT5B, RCOR2, VEGFA, VPS36, DHODH, PSMA1, CCN5, BRD7, COL3A1, MYOC, OGA, PRDM5, FEV, RLIM, ALKBH5, ACBD3, FZD8, PTS, PPARGC1A, PLK1, ELF5, EP300, LPIN2, FAM3B, SOD1, SRRM4, S100A9, COL4A3, ATP7B, DLL4, PPARG, MYOF, HNRNPA2B1, CXXC4, IL1B, GPRASP1, VPS18, PMAIP1, IFRD1, HDAC1, CD44, UBE2D2, SND1, EIF2AK4, BRD4, AFAP1, MC4R, GAL3ST1, SRSF9, EIF2S1, TCOF1, FNIP1, OSTN, CTBP1, FGF2, KIF11, ALDH2, SGTA, NFE2L1, CYB5R4, CSF2, FOXC2, MSTN, PGR, MSI2, PTN, ARHGAP35, NUDT6, ERCC6, GHSR, HTT, GFAP, DNMT3B, CTSV, SLC25A33, IL4, SP6, CALR, EHD1, SSPN, LGALS3, TGFB1, CST5, LILRB1, MFGE8, HOXA4, FOXO3, WNT5B, IL6, INSC, COLQ, ETF1, INHBA, TPH2, NR1H4, CASP8AP2, EGF, DYSF, IL15, IL10RA, ZNF148, HEPH, PLCG1, RPN2, LOXL2, NET1, COL18A1, API5, SENP7, DEK, SOX4, LMO4, NRG1, VANGL2, TP53, SLC39A14, IKBKG, MKNK1, NME3, RICTOR, RANBP2, HSF1, OTUB1, MCAM, KISS1, DICER1, CHUK, IKBKB, DYRK1B, CDO1, CTSS, TSC2, DNMT3A, STAT5A, ATF4, APP, KCNJ6, KLF17, CPT1C, ARSA, MECP2, CTSG, FOXO4, ZNF335, LIMA1, ITGA7, CCN1, PRKN, INSR, HNF1A, PLPP3, TAF4B, ARG1, ITK, SMARCA4, SPDEF, PTEN, FLNA, GSK3A

Column: mmc1.xlsx-Table_8-Upstream_Regulator
Caption: Multimedia component 1
Genes (212): NUMBL, CHL1, ISCU, CCKBR, LMX1A, RXRB, TSC2, KCNA1, TTC7A, DICER1, PACSIN2, BDNF, APOE, SLC6A4, PML, FRMD6, KCNIP1, GHSR, HSF2, USP8, NECTIN3, NPY5R, ABCB7, MAPT, LEPR, HDAC4, RLIM, SIM1, VEGFA, MKNK1, EGFLAM, VCAN, FDXR, HIC1, HTT, TCF7L2, HIF1A, MYO1C, FEV, DIDO1, SUPT5H, IAPP, DLX1, FBLIM1, CCNT2, NEUROD1, CREBBP, PRKCE, CERS2, TBX19, DYSF, FOXO4, DGCR8, B3GALT1, ZBTB5, REST, ZBTB7C, CCNH, PTF1A, DBI, CABLES1, NR3C2, ARMC10, PHF21A, DPP10, XBP1, HRG, CLU, CCR1, ALKBH5, BTRC, ZGPAT, NLGN2, SREBF2, NFE2L2, WNT16, FGFR1, BAG1, ASIP, VGF, FDX2, SALL2, TGM2, ESR2, MAOA, CBX5, DGAT2, SV2A, TXN, VPS25, KRAS, DRD2, CXXC1, HR, ERCC6, FOXO3, ONECUT2, IGF2BP2, GNL3L, CCNI, SHC1, NEUROG1, SH3GL1, ERG, DMP1, TRIM24, CTSG, DHX8, SH2B1, OSBP, GHR, NPBWR1, ARSA, GCK, LRPAP1, JUN, IPMK, ARFGEF2, SOD1, NPY1R, DLX5, SNCA, MAFB, NTRK2, ERCC1, PPM1D, NRF1, TBC1D16, SOX4, APP, KDM5A, MECP2, LHX1, BMAL1, ELAVL4, GLI1, KCND3, CLDN7, LCOR, SLC1A5, SOX10, SOX17, ETV1, DNASE1L3, HTR2A, NUPR1, FKBPL, FOXO1, CHD7, IFNG, NR3C1, CLCNKB, TNFRSF8, SPTBN2, SV2B, MEOX2, RHO, LOX, SPTAN1, DLX2, MGAT3, CLOCK, MYCN, PDYN, RELN, EPAS1, KAT7, PPM1A, ATOH1, LGMN, PRKCD, LARGE1, GJA1, DNAJC3, TP73, NR1I2, ASCL1, CASP2, PKD1, FILIP1, NUMB, TP53, RHOC, NUCLEOLIN, PSEN1, WDR82, RB1CC1, SPARC, ULBP1, HNF4A, CPE, OPHN1, CAMKK2, CHMP6, HOMER2, SYVN1, PCLAF, LAMP1, GRHL2, DLGAP3, SP4, NR1I3, CHRM4, PRKAA2, SKI, PRKAA1, TOR1A, ATP7B, MAPK1, ADAMTS3, SREBF1, RUVBL1
